Paper: PMC7217957
Gene lists read by software from the paper's tables and supplementary files (Rummagene). Names were converted to human gene symbols, whatever the organism studied; row order is not kept.

Column: 41598_2020_Article_64212.nxml--Protein
Caption: tryptic digests of 38 DLBCL specimens together with a list of seventeen peptides (Table **2**)  Amino acid sequences, nanoLC retention times, and SWATH-MS precursor and three most intense fragment ions of the 17 proteotypic peptides used for the analysis of the cell-of-origin protein signature by selected and parallel reaction monitoringIGHMPOSTNPTN1CD44HG2ALUMRPS15TOM22
Genes (6): CD44 GNB1 LUM POSTN RPS15 TOMM22
